Paper: PMC4516357
Source: Rummagene, which extracts columns of genes from supplementary tables. Genes are given as human symbols even where the study used another organism, and not in the table's order.

Column: pone.0133742.s005.xlsx-Supplementary_Table_S4-Unnamed_4
Caption: All variants of interest (see **S4 Table**)  List of variants used for Sanger sequencing validation and results.(XLSX)  Click here for additional data file
Genes (18): SPRED1, CASQ2, SCN2A, NLGN4X, TMEM43, VCL, NPHS2, AKAP9, ZNF674, LDB3, PCSK9, PAX3, SCN5A, FBN1, BBS1, CFTR, IGBP1, SEMA3E

Column: pone.0133742.s004.xlsx-Supplementary_Table_S3-Unnamed_3
Caption: spanning 650 genes (complete gene list and associated syndromes are provided in S2 and **S3**)  Regions excluded from panel and reason.(XLSX)  Click here for additional data file
Genes (53): DIAPH1, GABRG2, HBZ, YWHAE, CFTR, FHL2, PIK3CA, SERPINB4, CYP11B1, KMT2C, NEB, CYP21A2, NOTCH2, APOL1, PTEN, LITAF, HBG1, SELENON, SDHA, MYH7, ROCK1, PDHA1, IDS, GBA1, SCN2A, TAB2, GK, HBA2, SAFB, CYP11B2, TMC1, MTMR2, OTOA, RAD51, STRC, IFT122, CFC1B, TNXB, ABCD1, CACNA1C, TTN, HBG2, NF1, MMP3, HBA1, ESPN, FGF13, MYH6, TYR, BRCA1, CHEK2, MCFD2, ZNF674

Column: pone.0133742.s003.xlsx-Supplementary_Table_S2-Supplementary_Table_S2_Complete_gene_list_and_associated_syndromes
Caption: 11,496 exons spanning 650 genes (complete gene list and associated syndromes are provided in **S2**)  Complete gene list and associated syndromes.(XLSX)  Click here for additional data file
Genes (122): TBX6, ROCK2, STRC, WNT5A, PDZD7, TRMU, SERGEF, PTPRQ, VANGL1, TBX1, WNT5B, OTOR, CIB2, EYA1, DSPP, CRYM, BSND, ACTG1, FMNL3, LHFPL5, PCDH15, CTHRC1, ESPNL, MYH14, ROR2, COL2A1, HGF, DPH3, ESPN, INVS, MSRB3, ESRRB, TECTA, OTOA, GSDME, MYO3A, FMNL2, GSTP1, PJVK, RPGR, FMNL1, OTOS, TMIE, MYO6, PAX3, PRPS1, FZD6, GRHL2, DVL3, ANKRD6, ROR1, SERPINB6, MARVELD2, CELSR3, CELSR2, COCH, TJP2, TMPRSS3, USH1C, GJB2, FAT4, DIAPH1, VANGL2, JAG1, EYA4, DAAM2, TPRN, KCNQ1, MYO1A, GRXCR1, FGF3, CEACAM16, GIPC3, CDH23, LOXHD1, OTOF, POU4F3, WNT11, CRKL, CCDC50, CLDN14, MYO7A, GJB3, ILDR1, TRIOBP, WHRN, CLRN1, RDX, KCNE1, DVL1, GJB6, SDHD, SLC26A5, SIX1, OPA1, SLC4A11, TIMM8A, PTK7, PRICKLE2, DAAM1, GJA1, TMC1, SLC26A4, GPSM2, PRICKLE1, DCHS1, FZD3, COL11A2, WFS1, MYO15A, DVL2, LRTOMT, USH1G, KCNQ4, USH2A, ADGRV1, MYH9, CELSR1, SLC17A8, ROCK1, GATA3, POU3F4

Column: pone.0133742.s003.xlsx-Supplementary_Table_S2-Unnamed_1
Caption: 11,496 exons spanning 650 genes (complete gene list and associated syndromes are provided in **S2**)  Complete gene list and associated syndromes.(XLSX)  Click here for additional data file
Genes (76): CUL4B, WDR35, CREBBP, P3H1, PRPF8, SLC2A10, CUL7, COL6A3, PYCR1, PITX2, COL1A2, OCRL, OBSL1, RET, MYO1C, VPS13B, FKBP10, FGFR3, COL6A1, RAB3GAP2, COMP, FMR1, EFNB1, IFT122, COL5A2, TGFBR1, FGD1, STARD8, INPP5K, CRK, PITPNA, LTBP2, CRTAP, FBLN5, ATP6V0A2, RILP, SCARF1, TAB2, B4GALT7, COL2A1, TNXB, ZDHHC9, HRAS, KCNJ2, LRP5, COL1A1, PPIB, COL3A1, FLNA, PLOD1, OPHN1, SLC26A2, SLC39A13, COL6A2, ZNF469, CHST14, NPR2, EP300, MMP3, ALDH18A1, COL9A1, GALNS, TGFBR2, PORCN, YWHAE, SERPINB4, EFEMP2, COL5A1, SEC23A, ATP7A, OTX2, LTBP4, UBR1, MED12, FLNB, YIPF6

Column: pone.0133742.s003.xlsx-Supplementary_Table_S2-Unnamed_2
Caption: 11,496 exons spanning 650 genes (complete gene list and associated syndromes are provided in **S2**)  Complete gene list and associated syndromes.(XLSX)  Click here for additional data file
Genes (48): PHB1, CDH1, ATM, PIK3R1, STK11, KRAS, NQO2, ABL2, BRCA1, MRE11, APC, ROS1, MSH6, PMS1, XRCC2, MLH1, MAP3K1, RAD54L, PTEN, RAD51, SEPTIN9, MUTYH, JAK3, GATA3, EGFR, ALK, AKT1, PALB2, BRAF, BARD1, TP53, RAD51C, CASP8, CHEK2, PPM1D, MSH2, RB1, KMT2C, SLC67A1, BRIP1, BRCA2, MAP2K4, CDKN2A, PDGFRB, RB1CC1, TSG101, RAD50, PIK3CA

Column: pone.0133742.s003.xlsx-Supplementary_Table_S2-Unnamed_3
Caption: 11,496 exons spanning 650 genes (complete gene list and associated syndromes are provided in **S2**)  Complete gene list and associated syndromes.(XLSX)  Click here for additional data file
Genes (17): MAX, PTEN, PIK3CA, SDHA, TMEM127, ATRX, SDHC, MEN1, BRAF, NF1, RET, SDHAF2, SDHD, DAXX, TSC2, VHL, SDHB

Column: pone.0133742.s003.xlsx-Supplementary_Table_S2-Unnamed_4
Caption: 11,496 exons spanning 650 genes (complete gene list and associated syndromes are provided in **S2**)  Complete gene list and associated syndromes.(XLSX)  Click here for additional data file
Genes (17): SMARCAL1, APOL1, ITGB4, PLCE1, CD151, ACTN4, NPHS1, SCARB2, CD2AP, NPHS2, MYH9, INF2, WT1, TRPC6, MYO1E, PTPRO, LAMB2

Column: pone.0133742.s003.xlsx-Supplementary_Table_S2-Unnamed_5
Caption: 11,496 exons spanning 650 genes (complete gene list and associated syndromes are provided in **S2**)  Complete gene list and associated syndromes.(XLSX)  Click here for additional data file
Genes (25): F7, HBD, KNG1, HBZ, F9, HBE1, HBA2, F12, HBA1, HBB, HRG, F5, PROC, F11, HBQ1, HBG1, G6PD, F8, NQO1, THBD, MCFD2, F2, HBG2, ABO, MTHFR

Column: pone.0133742.s003.xlsx-Supplementary_Table_S2-Unnamed_12
Caption: 11,496 exons spanning 650 genes (complete gene list and associated syndromes are provided in **S2**)  Complete gene list and associated syndromes.(XLSX)  Click here for additional data file
Genes (12): NRAS, SPRED1, MAP2K2, SOS1, HRAS, CBL, RAF1, MAP2K1, KRAS, PTPN11, SHOC2, BRAF

Column: pone.0133742.s003.xlsx-Supplementary_Table_S2-Unnamed_13
Caption: 11,496 exons spanning 650 genes (complete gene list and associated syndromes are provided in **S2**)  Complete gene list and associated syndromes.(XLSX)  Click here for additional data file
Genes (25): MFN2, FGD4, TRPV4, GDAP1, RAB7A, MPZ, GJB1, SH3TC2, HSPB8, PRPS1, FIG4, NEFL, LITAF, KIF1B, HSPB1, DNM2, NDRG1, LMNA, EGR2, PMP22, YARS1, SBF2, PRX, BSCL2, MTMR2

Column: pone.0133742.s003.xlsx-Supplementary_Table_S2-Unnamed_14
Caption: 11,496 exons spanning 650 genes (complete gene list and associated syndromes are provided in **S2**)  Complete gene list and associated syndromes.(XLSX)  Click here for additional data file
Genes (8): COL5A1, PLOD1, TNXB, COL3A1, COL1A2, COL1A1, COL5A2, ADAMTS2

Column: pone.0133742.s003.xlsx-Supplementary_Table_S2-Unnamed_17
Caption: 11,496 exons spanning 650 genes (complete gene list and associated syndromes are provided in **S2**)  Complete gene list and associated syndromes.(XLSX)  Click here for additional data file
Genes (6): EDNRB, PAX3, SNAI2, SOX10, MITF, EDN3

Column: pone.0133742.s003.xlsx-Supplementary_Table_S2-Unnamed_21
Caption: 11,496 exons spanning 650 genes (complete gene list and associated syndromes are provided in **S2**)  Complete gene list and associated syndromes.(XLSX)  Click here for additional data file
Genes (13): CACNA1C, SCN5A, AKAP9, KCNH2, KCNE1, KCNQ1, SCN4B, CAV3, SNTA1, ANK2, KCNJ5, KCNJ2, KCNE2

Column: pone.0133742.s003.xlsx-Supplementary_Table_S2-Unnamed_22
Caption: 11,496 exons spanning 650 genes (complete gene list and associated syndromes are provided in **S2**)  Complete gene list and associated syndromes.(XLSX)  Click here for additional data file
Genes (34): KCNJ8, CACNB2, CHRNA3, ABCC8, CHRNA4, KCND3, GLRA1, KCNJ3, HCN4, SCN2A, KCNQ3, KCNE5, SCN1A, CACNA1A, FGF12, SCN1B, RYR2, GPD1, DPP6, FGF13, CHRNB2, GABRG2, KCNJ11, RANGRF, KCNQ2, CACNA2D1, CHRNA2, KCNA1, KCNE3, CLCN2, KCNE4, GPD1L, KCNJ6, KCNQ4

Column: pone.0133742.s003.xlsx-Supplementary_Table_S2-Unnamed_23
Caption: 11,496 exons spanning 650 genes (complete gene list and associated syndromes are provided in **S2**)  Complete gene list and associated syndromes.(XLSX)  Click here for additional data file
Genes (7): LAMP2, GLA, TTR, PRKAG2, SCO2, MYOZ2, ACTN2

Column: pone.0133742.s003.xlsx-Supplementary_Table_S2-Unnamed_24
Caption: 11,496 exons spanning 650 genes (complete gene list and associated syndromes are provided in **S2**)  Complete gene list and associated syndromes.(XLSX)  Click here for additional data file
Genes (24): TCAP, MYL3, LDB3, CSRP3, MYH6, RBM20, ABCC9, VCL, SCN5A, TTN, TNNT2, TNNC1, TPM1, CTF1, SGCD, TNNI3, MYL2, MYBPC3, LMNA, DES, ACTC1, ANKRD1, PLN, MYH7

Column: pone.0133742.s003.xlsx-Supplementary_Table_S2-Unnamed_25
Caption: 11,496 exons spanning 650 genes (complete gene list and associated syndromes are provided in **S2**)  Complete gene list and associated syndromes.(XLSX)  Click here for additional data file
Genes (8): FOXH1, ZFPM2, NKX2-5, NODAL, ZIC3, GATA6, GATA4, CFC1

Column: pone.0133742.s003.xlsx-Supplementary_Table_S2-Unnamed_27
Caption: 11,496 exons spanning 650 genes (complete gene list and associated syndromes are provided in **S2**)  Complete gene list and associated syndromes.(XLSX)  Click here for additional data file
Genes (7): GJA5, KCNE2, KCNQ1, KCNA5, KCNE5, NPPA, SCN5A

Column: pone.0133742.s003.xlsx-Supplementary_Table_S2-Unnamed_28
Caption: 11,496 exons spanning 650 genes (complete gene list and associated syndromes are provided in **S2**)  Complete gene list and associated syndromes.(XLSX)  Click here for additional data file
Genes (5): DSG2, PKP2, DSP, TMEM43, DSC2

Column: pone.0133742.s003.xlsx-Supplementary_Table_S2-Unnamed_30
Caption: 11,496 exons spanning 650 genes (complete gene list and associated syndromes are provided in **S2**)  Complete gene list and associated syndromes.(XLSX)  Click here for additional data file
Genes (47): G6PC3, VEGFA, CITED2, HEY2, LDLR, JUP, NOTCH1, MID1, IRX4, RAI1, MYH11, ACVR1, PCSK9, SALL4, CRYAB, HOXA1, DTNA, LBR, EHMT1, RBM10, MYLK2, LAMA4, ATRX, HAND2, TBX3, EMD, FOXL2, SH3PXD2B, NPHP3, NOTCH2, MGP, CRELD1, ZEB2, NPHP4, NEXN, NKX2-6, RYR2, SLC2A10, STRA6, ELN, FHL2, APOB, TFAP2B, FOXC1, TMEM43, NSD1, TBX20

Column: pone.0133742.s003.xlsx-Supplementary_Table_S2-Unnamed_31
Caption: 11,496 exons spanning 650 genes (complete gene list and associated syndromes are provided in **S2**)  Complete gene list and associated syndromes.(XLSX)  Click here for additional data file
Genes (71): CLRN1, AGL, SCN2A, MCOLN1, MSH2, GALT, MAK, LOXHD1, CYP11B2, ACADSB, BCHE, PYGM, DYSF, ATM, LDLR, FANCA, NDUFS6, MED17, CTNS, SLC7A9, GBA1, MTHFR, APC, GNE, CYP21A2, RAPSN, DCXR, SEC23B, MLC1, ZNF469, C7, LMAN1, CCM2, ELP1, PRNP, CERKL, FKTN, CNGA3, FAM161A, RPE65, SAMD9, NEB, BLM, PAH, ASPA, LCA5, DLD, CYP11B1, FANCC, G6PC1, HOGA1, OPA3, CFTR, DHDDS, TMEM216, ARSA, LIPA, CYP26A1, HEXA, HPS3, MEFV, PCDH15, AIRE, DSG4, EYS, PHGDH, TYR, PABPN1, ABCC8, HFE, BCKDHB

Column: pone.0133742.s003.xlsx-Supplementary_Table_S2-Unnamed_32
Caption: 11,496 exons spanning 650 genes (complete gene list and associated syndromes are provided in **S2**)  Complete gene list and associated syndromes.(XLSX)  Click here for additional data file
Genes (12): COL6A3, ITGA7, SELENON, COL6A1, COL6A2, POMGNT1, LAMA2, POMT2, POMT1, FKTN, LARGE1, FKRP

Column: pone.0133742.s003.xlsx-Supplementary_Table_S2-Unnamed_33
Caption: 11,496 exons spanning 650 genes (complete gene list and associated syndromes are provided in **S2**)  Complete gene list and associated syndromes.(XLSX)  Click here for additional data file
Genes (72): OPHN1, ARHGEF6, BRWD3, SRPX2, NEXMIF, PHF8, GK, DCX, RPS6KA3, ZNF81, NHS, RPL10, ARX, MAGT1, OCRL, PORCN, ACSL4, ABCD1, PHF6, OFD1, PDHA1, SHROOM4, IDS, ATP7A, SYN1, CDKL5, SLC16A2, NDUFA1, PRPS1, ZNF41, NDP, PLP1, SLC9A6, SYP, DKC1, ZDHHC9, SOX3, MID1, FTSJ1, TSPAN7, SMC1A, MBTPS2, IGBP1, LAMP2, MECP2, RAB39B, PGK1, ZNF674, NLGN4X, KDM5C, MTM1, KLF8, SMS, NLGN3, HCCS, AP1S2, PQBP1, TIMM8A, ZNF711, ZDHHC15, DMD, FANCB, ZCCHC18, UBE2A, IL1RAPL1, FGD1, GDI1, ARHGEF9, OTC, L1CAM, HPRT1, DLG3
